Source: Rummagene, which extracts columns of genes from supplementary tables. Genes are given as human symbols even where the study used another organism, and not in the table's order.

Genes (12): MDM2 E2F1 MAP3K5 GADD45A PCNA SET STX8 MYC BCCIP TSG101 STAT3 MAPK9
Column: ijms-25-13209.nxml-Table_1-Proteins

Paper: PMC11641910
